Paper: PMC12308848
Source: Rummagene, which extracts columns of genes from supplementary tables. Genes are given as human symbols even where the study used another organism, and not in the table's order.

Column: Table1.xlsx-PCD_signatures-Supplemental_Table_S1_Programmed_cell_death_signatures
Genes (27): NOTCH1, DAPK2, PDK4, IKBKG, BCL2, TSC2, MAP3K7, PTRH2, MTOR, CHEK2, CRYBA1, NTRK2, PIK3CA, ITGA5, SRC, AKT1, MCL1, CAV1, CEACAM6, PTK2, E2F1, SNAI2, CEACAM5, STK11, TLE1, BRMS1, ITGB1

Column: Table1.xlsx-PCD_signatures-Unnamed_1
Genes (143): SIRT1, TUBA4A, UBE3C, EDN1, TNFSF10, ANXA1, CAV1, CASP7, BAX, ENDOG, TP53, MCL1, TGM1, ATP12A, NME1, H1-1, NOS1, TNFRSF10A, DNASE1, MAPK1, TREX1, SIRT2, IDO1, REN, TUBB, NOS2, NDE1, LALBA, TOP3B, CD40, BECN1, IL3, PRDX5, SERPINB9, ANXA5, F2R, WNK3, XDH, USP9X, SNCA, ADRB3, CASP2, GZMA, TFPT, EGFR, LINGO1, PRDX4, AR, SLC6A3, PDE5A, TERT, STK17B, APAF1, ETS1, TNF, BCL2L2, PSIP1, PDGFD, RAF1, MAP3K1, PRKCA, PRDX6, TLR3, EPO, CHP1, VDAC1, CDKN1A, CD4, BAK1, RUNX3, BCL2L11, APP, GSN, TNFRSF10B, JUN, JAK2, GADD45A, MAPK8, LEP, BCL2L1, JAK3, FDFT1, MAPK13, FDPS, PTCH1, RASSF1, BCL2, HERPUD1, CASP6, SIRT3, CASP3, BAD, GPR87, RPS5, TP73, CAT, APOL1, LTF, MYC, PRKCD, CAPN1, PARP1, CYCS, VIM, AIFM1, H3C15, PRKCE, CCND1, BCL2L10, PPP3R2, ANKRD36B, FAS, TERF1, CD47, DNAH8, H2BC21, BIRC5, STAT5A, BIK, CASP9, MKI67, ATOH1, TUBA1B, MAPK14, SALL4, CD44, EDNRB, CASP1, GLI1, HTRA2, THBS1, ADIPOQ, SQLE, DYNC1I2, MIOX, ATRIP, FAM111A, MDM2, PLAAT4, NOS3, CUL3, TDRD3, PLA2G4A

Column: Table1.xlsx-PCD_signatures-Unnamed_2
Genes (221): RAB7A, CDKN1B, CANX, EEF2, MTOR, DAPK1, MAP1LC3B, GABARAP, GRID2, MAP1LC3A, PINK1, USP10, ARSA, CALCOCO2, UVRAG, HSPA8, CTSD, CASP8, HSPA5, RAB33B, ATF6, CAPNS1, IL24, FOXO3, ATG101, NFE2L2, SPHK1, BNIP3L, HDAC1, GOPC, SQSTM1, NFKB1, CX3CL1, PRKAR1A, ITPR1, NRG1, TUSC1, ULK2, FADD, ATG9A, BCL2, GNAI3, FOS, CASP3, PEX3, NBR1, ATG14, CCR2, VEGFA, BIRC5, ITGA3, PRKAB1, PPP1R15A, CDKN2A, RAF1, ARNT, VAMP3, MLST8, DLC1, P4HB, CXCR4, PRKCD, FKBP1A, GABARAPL1, BCL2L1, MYC, PIK3R4, RELA, PEX14, BNIP1, RPTOR, TSC1, MAPK1, WDFY3, EGFR, WIPI1, RAB1A, SIRT1, ATIC, ATG13, NRG2, CTSB, ERO1A, ATG12, NAMPT, PTEN, ATG2A, SIRT2, MAP1LC3C, ATG9B, MBTPS2, HSPB8, SAR1A, RB1, ATG2B, ERN1, TNFSF10, NCKAP1, EDEM1, CASP4, ULK1, EEF2K, PIK3C3, GABARAPL2, RB1CC1, RAB11A, DNAJB9, PRKCQ, ATG4B, DIRAS3, MAPK8, CD46, BIRC6, TSC2, ITGB1, TMEM74, DDIT3, ATG5, CFLAR, NAF1, EIF4EBP1, BID, CASP1, LAMP1, CAPN2, CTSL, DAPK2, MAPK8IP1, SESN2, DRAM1, CAPN1, GAPDH, VMP1, LAMP2, CAPN10, CAMKK2, SPNS1, ATG3, ATG16L2, CCL2, GAA, ULK3, TP63, FOXO1, EIF2S1, PTK6, ITGA6, NPC1, TP53, CLN3, NLRC4, GRID1, ATG7, BECN1, RAB5A, NRG3, IFNG, TBK1, EIF4G1, HDAC6, CHMP2B, VAMP7, HIF1A, PEA15, HSP90AB1, TP73, KLHL24, WDR45B, BAK1, BAG3, KIF5B, IKBKE, ARSB, WDR45, PELP1, HGS, RAC1, RAB24, ATG10, RHEB, ATG4D, PRKN, STK11, BAX, SUPT20H, WIPI2, RUBCN, AMBRA1, NKX2-3, DNAJB1, ATG4A, MAPK3, ERBB2, PARP1, IKBKB, APOL1, SH3GLB1, MAPK9, ATF4, TP53INP2, ITGB4, RGS19, IRGM, MTMR14, BNIP3, BAG1, SERPINA1, TM9SF1, ATG16L1, CDKN1A, CHMP4B, FKBP1B, ST13, ATG4C, RACK1, ZFYVE1, RPS6KB1, EIF2AK3, MAP2K7, FAS, EIF2AK2

Column: Table1.xlsx-PCD_signatures-Unnamed_3
Genes (17): DBT, DLST, LIAS, SLC31A1, FDX1, PDHA1, DLD, GLS, MTF1, SLC25A3, PDHB, DLAT, CDKN2A, ATP7B, ATP7A, LIPT1, GCSH

Column: Table1.xlsx-PCD_signatures-Unnamed_4
Genes (20): ATG7, RUBCN, DIAPH1, MAP1LC3A, CTNNA1, CYBB, RNF146, GZMB, BECN1, ATG5, MRTFA, MTOR, RHOA, LPAR2, TNFSF10, CDC42, UVRAG, TP53, EZR, CDH1

Column: Table1.xlsx-PCD_signatures-Unnamed_5
Genes (488): CXCL8, PRKCA, HSP90AB1, DEDD, CD40LG, STAT3, EGR1, NDUFS4, MAPK9, NOTCH1, CSF2, STAT6, IL18, BBC3, SMPD2, LCK, CTNNB1, MLKL, CCL5, CHUK, SP1, MMP2, IL17A, TNFRSF10A, CD80, FANCD2, KITLG, CAV1, STK3, CDC25C, FASN, BIRC2, IL15, IL2, PIDD1, F3, PTK2B, EP300, BIRC5, RELA, TNFRSF1A, PTPA, PI3, RNF34, PERP, CREB1, CBL, DUSP19, IFI27, RFFL, HRAS, FAS, HP, GAPDH, IKBKB, NRP1, VCAM1, NOS3, PAWR, PAK2, FAF1, MAPK8, CDKN1B, CDK6, IL13, PRKDC, PLAUR, P2RX7, CDK5, FADD, MAPK14, CDH1, CYCS, FOXO1, IGF2, CHEK1, FOS, ROCK1, PSEN1, VIM, PTGS2, BRAF, SRC, CASP5, CASP1, MEF2A, CXCL5, VEGFA, DNM1L, F7, STK4, TNFSF11, FN1, GCG, CASP4, YWHAB, PTPRC, PAK1, MAPT, ATG5, EZH2, UNC5A, MAP3K7, TIMP1, MKI67, IL7, SOCS3, XBP1, NLRP1, PDCD1, PPARA, EGFR, IL4R, LMNA, SQSTM1, NR4A1, HLA-DRB1, TNNI3, ALOX5, CD36, IL4, CXCR3, CASP7, TNFSF12, EGF, JUN, SOD2, BCL2L12, CREBBP, GSK3B, MALT1, CASP8AP2, CFLAR, APEX1, NGF, SUMO1, GADD45B, AVEN, PRKCQ, TRADD, GSK3A, PIK3CG, BIK, IFNA1, PRKAA1, PROC, C1QBP, BIRC3, NPM1, HDAC9, EIF2AK3, GSN, LTBR, DEDD2, CYLD, BAD, DNAJA3, TP63, FGFR1, BCAP31, HSPA4, PPARG, PARP1, EIF2S1, TXN, YWHAH, SYK, FAIM2, TNFRSF25, CASP9, PRDX2, SET, DFFB, BMP6, TGFA, SMPD1, SPTAN1, MAPK10, ACE, CTLA4, CD8A, F10, FOXO3, MAPK3, ITK, DFFA, FLT3, ARFGEF2, BCL10, IL1A, TNFAIP3, DDIT3, GADD45A, ATM, ODC1, VDAC1, MADD, ERBB3, TRAF2, BDNF, F2, KRT18, CCNA2, TRAF1, TMBIM1, IL2RA, CASP12, CXCL12, IL24, DAPK1, ESR1, ACHE, RAC1, HMGB1, AKT1, MAP3K5, RPS6KB1, APP, ALB, YAP1, CD274, JAK1, DAPK3, BIRC6, FAIM, MPO, ITGB1, TLR4, BAX, IL5, CAPN1, STAT1, TNFRSF8, PHLPP1, ELANE, BCL2L1, AIFM1, MDM2, BECN1, TOP1, BEX3, ITPR1, BCL2L2-PABPN1, CCND3, IL1B, GDF15, BCL2L2, CASP6, ICAM1, RB1, BAG3, BMP2, FCMR, PTEN, NOS2, CASP3, UNC5B, HMOX1, PPP1R13B, RIPK3, PRKN, HSPA8, HTT, H2AX, THBS1, NGFR, IRF1, HSPA1A, TNFSF10, BCL2L11, EDN1, G0S2, SIAH1, MOAP1, PDPK1, PRKCZ, TNFRSF11B, BID, TRIAP1, PIK3CA, ITGAL, PIK3C2A, BCL2L10, PRNP, PIM1, SIRT1, ATG14, BRCA1, BIRC7, YWHAG, LYN, NTRK1, FASLG, NRG1, INS, PCNA, KIT, NRAS, SKP2, PRPF8, PMAIP1, CD69, NOL3, BCL2L14, BCL2, FGF2, SHC1, BCL2L15, E2F1, PCSK9, ABCC1, STAT5B, F5, HSP90AA1, ULK1, CXCR4, TRAF5, CASP10, TGFB1, IFIH1, SELL, DDX3X, SMAD7, TET2, ESR2, F2R, GDNF, FGFR3, NFKB1, TNF, TP53, FOXP3, APAF1, BCL2A1, IRS1, NOS1, XIAP, RAF1, SERPINE1, CLU, CCL3, HTRA2, IAPP, LGALS3, HIF1A, NUMA1, CD27, PIK3R1, IFNB1, HMGCR, CXCL2, TNFSF13B, TFPI, ACIN1, ANXA1, BAK1, SERPINC1, OLR1, ZC3H12A, TLR2, MTOR, HSPA5, CD4, NFE2L2, ATR, NTRK2, AGER, YWHAZ, CDKN2A, MAP2K4, IL10, HGF, RHOA, RET, SFTPD, PYCARD, TNFRSF10B, TNFRSF10D, CDK4, TMBIM4, CCNB1, CASP14, RARA, PRKCI, TNFRSF12A, DAB2IP, CCND1, PLG, ITGAV, PEA15, AR, BOK, HSPB1, ABCB1, PTPN13, FCER2, PML, RIPK1, MAP2K1, SFPQ, F9, BNIP3, IL3, CRP, CASP8, IGFBP3, LEP, YWHAE, IGF1R, IGF1, IER3, PTK2, CCR6, S100A9, PLK1, CD40, EPO, RB1CC1, NLRP3, IL6, IFNG, DAPK2, TNFRSF1B, TERT, LCN2, SIVA1, MCL1, CHEK2, SMAD2, SOD1, JAK2, CDKN1A, STK11, NFKB2, MET, PTPN11, NFKBIA, PRF1, CAT, NR3C1, MMP9, SFRP1, BFAR, MYC, CCAR1, IRF3, MAP3K14, CDK1, DIABLO, TIMP3, GSTP1, WWOX, TP73, CCR5, ABL1, DAXX, BMP4, CDK2, IL9, TNFRSF21, ANXA5, IFI6, YWHAQ, TLR3, PRKCD, ENDOG, GZMB, KAT5, CRADD, MAPK1, FGFR2, TNFRSF10C, HIPK2, BAG6, DNASE1L3, TGFBR1, KRAS, ITGAM, SPP1, CASP2, VHL, MYH6, NOX4, ERBB2, MYCN, CSF3, CCL2, SFRP2

Column: Table1.xlsx-PCD_signatures-Unnamed_6
Genes (255): SREBF2, DUOX2, AGPS, GPT2, ATG4D, NOS2, GPX2, GPAT4, ACVR1B, KRAS, SP1, NGB, BID, STEAP3, G6PD, BRD2, PRDX1, HILPDA, ALDH3A2, ALOXE3, PRKAA1, TIMM9, GABPB1, HAMP, ANGPTL7, LAMP2, RPTOR, HERPUD1, CS, MAFG, ACO1, RB1, ACADSB, WIPI1, CARS1, PRKAA2, DPP4, CDO1, MT1G, FNDC5, ZFP36, GCH1, HRAS, FH, TSC22D3, DRD5, LONP1, SLC2A12, NRAS, ELOVL5, CHMP5, RIPK1, ATM, VEGFA, MMP13, TFR2, EMC2, PGD, NQO1, SLC2A6, FADS1, USP7, CA9, DUSP1, EGLN2, PLIN4, MAP1LC3A, TLR4, DUOX1, AQP8, ASNS, NOX3, POM121L12, IL33, GABARAPL1, PHF21A, ANO6, SLC2A14, ATG16L1, SCP2, ATP6V1G2, DECR1, SLC39A14, TFAP2C, PEX10, DAZAP1, LCE2C, ACOT1, MAP3K11, PTGS2, TXNIP, PEX2, UBC, ATG7, CISD1, YWHAE, SLC1A4, PLIN2, FZD7, LIG3, EIF2AK4, MAPK8, STMN1, AQP5, SLC2A1, FLT3, WIPI2, LPIN1, NOX5, HNF4A, CD82, ENPP2, DNAJB6, SLC16A1, RELA, YY1AP1, HCAR1, SRXN1, CYBB, BRPF1, MT3, MYB, KLHL24, CDCA3, PEX12, ZNF419, SREBF1, MTDH, DDIT3, ABCC1, PSAT1, SLC7A5, HAVCR1, SIRT3, HIC1, BACH1, HELLS, ULK1, OTUB1, NF2, EPAS1, VLDLR, SELENOI, CHMP6, CISD2, SRC, LURAP1L, TGFBR1, P4HB, NR1D1, OXSR1, AMN, PROM2, CDH1, LYRM1, HBA1, FANCD2, CAV1, NT5DC2, SNX4, ATF2, CDKN2A, ULK2, TTPA, SETD1B, DRD4, MUC1, MLLT1, NEDD4L, BRD3, SAT1, IL1B, ZFP69B, TUBE1, OSBPL9, PLA2G6, SMAD7, CEBPG, BCAT2, TMBIM4, MAPK9, BMAL1, MMD, NCF2, JUN, NR4A1, PHKG2, MTOR, TBK1, FAR1, SOCS1, TXNRD1, PARK7, AQP3, AURKA, SLC2A8, ARRDC3, JDP2, PEBP1, CYB5R1, BRDT, NOX1, MAP3K5, STK11, ATG3, CYP4F8, GABARAPL2, TRIB3, NFS1, CHP1, PML, BNIP3, GDF15, PRDX6, PANX1, INTS2, POR, CAPG, ALOX12B, PIR, ALOX15B, SLC2A3, ALB, PCK2, ISCU, TP63, FXN, GRIA3, FBXW7, AEBP2, EGFR, DDIT4, GSK3B, FADS2, SELENOS, SUV39H1, RGS4, ATG13, PTEN, IFNG, IDH1, NR1D2, NNMT, MIOX, PEX6, ACSL3, CD44, XBP1, TNFAIP3, HSD17B11, CXCL2, PEX3, MTCH1, DCAF7, LRRFIP1

Column: Table1.xlsx-PCD_signatures-Unnamed_7
Genes (494): CA9, TJP1, NUMA1, FGFR2, CASP7, ANTXR2, CAV1, CSF1R, CD47, FOXP3, CASP6, BRD4, ING1, KLRK1, BIRC2, C3, HIF1A, RELA, VWF, CALCA, ENG, CXADR, FCGR3A, ITGB4, ICOSLG, FCGR2B, NR3C1, C11orf65, SERPINE1, TF, SELP, HFE, TRA, ATM, TRAF6, STAT1, ITGA4, IGF1R, CDK1, STAT5A, CALR, CDKN1A, MSH6, JAK1, CYP1A1, MMP1, CAT, BID, NES, CYCS, FHIT, ERBB4, NRG1, BRAF, CASP9, SPP1, NLRP3, TLR4, IL6, RIPK3, CEP85L, HGF, THBD, PSAP, HSPA5, BCR, CHGA, KIR2DL1, CD79B, CD247, CSF1, TTN, NRAS, TNFSF10, CCND2, CD209, PTPN11, IFNA1, RIPK1, IL18, PPARG, MYD88, TET2, ANXA5, STAT3, TRG, EGFR, ITGAM, APOB, TNFRSF10B, XIAP, IL7, CALM2, SRC, EPO, RB1, IL2, VCP, ATR, HAVCR2, ADA, ETS1, S100B, CD68, LEPR, CCND1, HMOX1, NGFR, SOX2, ITGA6, PSCA, MYLK, MYH9, HLA-B, THPO, CD36, HSPA8, GFAP, TLR3, TSC2, FLT3, CALM3, TP63, PMS2, EIF2AK3, TXN, PTHLH, HLA-DRB1, IL2RA, VEGFA, ITGAV, FGF2, BECN1, KITLG, IL4R, ARID1A, CCR6, CALM1, PTCH1, CD70, CD55, ALCAM, BIRC3, RAC1, VTCN1, PLAUR, PDX1, ABCC1, MIF, IRF4, HLA-A, PRKCB, TFRC, HSP90AA1, AKT1, MMP14, TP53, P2RX7, RPS27A, IL1A, HMGB1, F3, TYR, PDCD1, PLA2G6, IL3, INS, FH, MUC1, CCL3, TNFRSF10C, IGF1, MCL1, CCR5, CEACAM1, NTRK1, FGFR4, RET, BTK, CDKN3, CLU, CD27, POLE, HLA-DPB1, TP73, TRD, CD40LG, VIM, EGF, TTR, VDR, CDK6, TOP2A, CD69, LGALS1, CASP1, BAX, PTGS2, BCL2, IL15, BSG, BMP2, ALB, BGLAP, MITF, GATA4, MMP3, CEACAM3, NFATC2, KLF4, DSE, CD59, KCNH2, AURKA, SLC4A1, TGFA, LMNA, EGR1, CD99, PLAT, GLB1, VHL, ROS1, F2, CD34, TSC1, FGF1, CEACAM5, FAS, ICOS, COL2A1, PRF1, MAPK3, LTA, ITGAL, ELANE, NTRK3, AHR, PRKCA, MBP, PTEN, XRCC5, SP1, PARP1, BMI1, HDAC9, IDH1, BRCA1, CD40, CP, ALK, ANPEP, NGF, E2F1, ALPP, TLR2, CDH1, VCAM1, TNFRSF1A, BAK1, MME, ANK2, IL4, CXCR4, ADAM10, CD79A, KIT, PCNA, FOS, ACE, CHAT, CDKN2A, PDGFB, ELN, EPAS1, ATRX, NFATC1, TNF, ABCG2, CTNNB1, HLA-DQB1, THBS1, SMN1, APP, NFKBIA, SOD2, WT1, MLH1, MAPK1, MKI67, TNFRSF10D, F5, STK11, MPL, BCL2L1, MUC4, FUS, ITGB2, GRP, NFKB1, AGER, HSPA4, MAPT, HLA-G, CD19, RHD, IL1B, GPC3, HSPB1, TNFSF11, ENO2, PARK7, PIK3CA, FGFR1, G6PD, HSPD1, CXCL12, NECTIN1, IFNG, CXCL10, CD274, MAPK14, FASLG, IL5, CD81, SCN5A, FN1, CD4, CACNA1A, DPP4, CD22, BIRC5, POU5F1, IDO1, CD38, PTPN22, CREB1, TERT, TLR7, MYL2, IL21, CD8A, IFNB1, SHC1, TH, CDK4, ANXA1, LIG4, TCL1A, SCN4A, ITGB1, CD44, NEUROD1, EPCAM, CD80, ERBB3, ITGB3, BCL6, FGFR3, CEACAM6, ITGA2, CCL2, GNAS, MYC, CD14, SYK, PRKDC, TGM2, SERPINA3, ANXA2, AFP, PARD3, KIR2DL3, SOD1, TNFRSF11A, IL6ST, HSPG2, CCR7, CCL5, CSF3, THY1, NCAM1, KRT19, KDR, LEP, CR1, BAP1, SOX9, MPO, MS4A1, PNP, GZMB, GSK3B, MDM2, HRAS, PIK3R1, GATA2, IL13, MAPK8, ITGA2B, CSF2, TIMP1, BMP6, IGH, HBG1, NOS2, ABCB1, CD3E, SELE, TNFSF13B, NANOG, NEDD9, SEMA3A, TGFB2, MMP2, CYP2A6, KRT8, IRF1, CR2, TNFRSF10A, IL11, KRAS, MMP9, BMP4, ERBB2, NFE2L2, CXCL8, NOTCH2, DDX3X, PLAU, GRN, CD33, LHCGR, GBA1, GAPDH, CASP8, H2AX, TBK1, CIITA, FANCD2, B2M, FBXW7, JAK2, CTLA4, SMARCA4, CXCR3, IL2RB, TRB, SELL, XRCC6, PROM1, ICAM1, AREG, SNCA, MTOR, MSN, MYCN, PDPN, ABL1, MAP2, PDGFRA, CTSD, VIP, PDCD1LG2, HLA-C, CASP3, TGFB1, CTNNA1, JUN, IL10, APC, BRCA2, CD86, TNFRSF8, NTRK2, TNFRSF1B, EPHA2, CREBBP, TGFBR2, SST, NPM1, FYN, NT5E, CD46, CD2, BAD, IL17A, BCAP31, TLX1, DNMT3A, CD28, IL12B, CFLAR, PVR

Column: Table1.xlsx-PCD_signatures-Unnamed_8
Genes (492): ERBB3, DSP, AKT3, KRAS, SOCS3, KRT18, CLU, PPIA, MKI67, ACIN1, DDIAS, IGF1, PPARG, ACTN2, BCR, TCN2, TP63, DYSF, GZMB, PTPN11, F2, XAF1, PPP1R13B, DAPK3, PRKD1, LMNA, TNFRSF10D, TRAF6, YWHAQ, TXN, MAP2K4, SLC25A4, JUP, YY1, ALB, IFNA1, CXCL12, E2F1, CDK2, SPHK1, F11, BAG6, IL5, BNIP3L, BRCA1, FASN, SP1, PDCD6, PDCD5, RNF7, MEF2A, F3, CD40LG, BFAR, ALOX5, CDKN3, DMD, TNFRSF12A, CHEK1, SH3KBP1, BIK, BDNF, MAPK8, CDKN2A, CCAR2, CASP5, CASP8, PRKCI, VCP, TRAF1, CUBN, CREBBP, CTLA4, GSDMD, NGFR, TGM2, TGFB1, CAV3, FGF2, DSG2, CADM3, MYH7, PYCARD, PTGS2, RASGRP1, IER3IP1, MOAP1, NFKBIA, PDCD6IP, DYNLL1, TNFRSF1A, ECSCR, ATP1A1, TNFSF10, YWHAB, CASP6, PRKCA, FLNC, CASP7, VDAC1, YWHAG, CSNK2A1, CHUK, VEGFA, TP73, VWF, DAPK2, TERT, F8, CTNNB1, IL2RA, SOS1, TNFRSF10B, BCL2L14, MPZ, MAP3K7, FOXO3, CASP8AP2, CBLIF, HGF, YWHAH, TET2, STK3, TIA1, BBC3, CDK11B, HSP90AB1, BIRC6, CDK6, PCNA, LCK, BAG1, PIK3CA, RELA, DAXX, HDAC9, JUN, RIPK1, CTSD, CCND1, TLR3, F5, EP300, KAT5, TCN1, DES, MLH1, PERP, MCL1, CASP2, BCL2L13, CDKN1A, MYBPC3, BIRC7, NAIP, NR3C1, CCNB1, FOS, CASP9, PRPF8, CDK4, HSPD1, DFFA, KDR, PIDD1, BCL2L11, ESR1, STK24, CD4, PRKCB, GORASP1, NOTCH1, KIT, STAT1, SREBF1, PDCD1, IL10, NDRG1, IFI27, BCL2L2, TAF6, VHL, CD69, ATF2, EGFR, TP53BP2, HSPB1, TP53AIP1, CCAR1, NLRP1, MAPK3, JAK3, ICAM1, TAFAZZIN, FAF1, BIRC2, RB1, ITPR1, DAPK1, BID, CTSB, ACHE, NR4A1, PPP1R13L, DIABLO, TNF, CD27, IKBKG, TMBIM6, FADD, PML, AIFM1, SNCA, HMOX1, MAP2K1, CAST, HSPA5, GDAP1, XBP1, MIP, SRC, F10, MDM4, CAV1, MAPK14, JAK1, AKT2, AR, HMGB1, BMP4, NKX2-5, TLR4, NOS3, CSE1L, PKP2, VIM, AKT1, PTEN, IRS1, GDNF, PTPA, CFLAR, RPS3, SOD1, PAWR, BMF, SFN, OPTN, TNNI3, TNFRSF10C, AREL1, BRAF, FHIT, FGFR1, GDF15, CDH1, PLEKHF1, FUT2, HSP90AA1, STIM1, MMP2, CD40, ERN1, STAT3, IL1B, CAT, JAG1, IL3, CSF2, LMNB1, PDCD10, ATRAID, APAF1, BAD, BAK1, TOP1, EPO, IRF3, ABCB1, CDKN1B, ATM, CRADD, CYCS, RAF1, SYVN1, FGFR3, ABCC1, STAT5A, PIK3CG, TSC2, MAPT, IL24, HSPA4, IL2, IRF1, AEN, CXCL8, TNFRSF21, AVEN, BIRC3, SCN5A, RIPK3, YWHAE, ACVR1, LIM2, RARA, SIVA1, INS, NRAS, STK17B, BNIP3, CDK1, LAMP2, IKBKB, RPS6KB1, BMP6, MET, SHC1, IER3, TNFRSF10A, PPP1R15A, EIF5A, IGF1R, OPA1, ATG5, NTRK1, MAPK9, TNNT2, KLHL9, BCL2A1, FLT3, MAPK1, SUMO1, ATR, ABL1, C1QBP, FAS, DNM1L, NFKB1, FASLG, TTN, LGALS3, NFE2L2, API5, TNFSF11, HTRA2, PEA15, IGFBP3, TLR2, PPM1D, PRKCE, CD274, S100A9, MYH6, ELAPOR1, TRAF3, PAK2, LDB3, BCL2L1, TPM1, CASP4, MAPK11, TNFAIP3, RAC1, TP53, TNFSF12, GSDME, CASP3, BOK, TMEM43, PSEN1, ACTC1, MMP9, PRF1, PCSK9, ERBB2, F9, ENDOG, JAK2, BECN1, CXCR4, NPM1, EGF, TIMP1, FGFR2, HRK, TNFRSF1B, STK11, HIPK2, H2AX, PTPMT1, TRADD, PLK1, CASP10, PMAIP1, TNFSF13B, CREB1, RET, BCL2, IL4, CARD16, IL6, APP, CARD8, TRAF2, MAPK10, HDAC1, EIF2AK2, RNASEL, SIRT1, MAP3K1, SQSTM1, TNFRSF25, MYC, HINT1, MADD, GAPDH, CASP1, PTK2, LRP2, IL15, CASP14, CAPN2, EZH2, MAP3K5, MT-CYB, NOS2, PIM1, TRIAP1, PDCD4, AATF, PRKN, STK4, CBL, BIRC5, CAAP1, WWOX, IFNG, BAG3, FOXP3, BCL10, YWHAZ, PTPN13, CDC25C, CSNK2A2, PARP1, NGF, STYXL1, PRKCD, MAPK8IP1, UACA, NUPR1, ANXA5, BCL2L10, NQO1, YAP1, GSK3B, HRAS, SOD2, CHEK2, SEPTIN4, DDIT3, SPP1, MYL3, MDM2, ADA, BCAP31, CCL2, CDK5, BAX, HIF1A, XIAP, CCNA2, TNFRSF11B, RIPK2, SMPD1, MFN2, ACTA2, CIAPIN1, NOL3, GSN, ESR2, BRCA2, LGALS1, GJA1, BCL6, DFFB, FOXO1, PIK3R1, MTOR, HSPA1A, IL13

Column: Table1.xlsx-PCD_signatures-Unnamed_9
Genes (192): STUB1, CTSL, IL6, PPARG, VTN, SIRT1, CBLB, VHL, CTNND1, TFEB, IL6ST, XRCC5, GDF15, VCP, AKT1, ATG13, HMGB1, TSC2, CSNK1E, NUMB, PHLPP1, IAPP, ABL2, VPS4B, GABARAPL1, MAEL, IRF3, DACT1, PDE1C, STX5, AGFG1, MAP1LC3A, PROM1, HCK, CTSB, HGS, VAMP7, GABARAP, LAMP1, MAP3K7, IFNGR1, SBF2, RPS27A, YAP1, BECN1, MAPK14, RAB5A, NCOA4, UBC, SLC1A5, ROR2, KCNB1, SNAP23, VPS41, MAP1LC3C, EI24, STX6, RPS6KA3, CDK6, AHR, CALCOCO2, SMPD1, PPIA, ARSA, MCOLN3, STK11, JAK2, BACE2, HSPA5, CD1D, EGF, TNF, KDM7A, GABRA1, NLRP3, CUL1, SRC, TP53, RAB7A, ATM, EGFR, GAA, LAMP2, UBE2D2, FYCO1, UBE2E1, UBB, CSNK1A1, TSC1, CAPN1, ATG4A, GABARAPL2, MTOR, IFNAR1, GPSM1, CD36, RAB21, PLEKHM1, MCOLN1, RIPK3, SERPINB3, MAP1LC3B, ATG5, STK4, PEBP1, LGALS8, CTSK, VPS11, IL1R1, ATP13A2, ABL1, VPS18, CD274, C9orf72, MCOLN2, TAB2, CBL, ITGA5, TRAF2, UBE2D3, GBA1, TRIM28, CLDN5, TRAF6, PKM, PTGS2, HIF1A, TIFAB, PRKAA1, DDR1, SIGLEC15, CDK4, CTSV, RIPK1, BCL2L11, VAMP8, ULK2, CLCN7, CTSD, NEDD4, NLRP6, IL1B, CACYBP, APOD, CFLAR, FLT1, LAMTOR5, PDCD1, VPS16, DAPK1, SLC2A12, ICAM1, IRAK1, SHFL, MSTN, PKLR, ILKAP, ROBO3, PTPN11, SCFD1, AQP2, SHC1, TNK2, ULK1, IKBKB, CD86, MCL1, ACP2, TAB3, SEC22B, RPTOR, PARK7, MITF, PARP1, RB1CC1, SQSTM1, CHEK1, UBE2D1, VPS33A, GSK3B, RNF41, ARL8B, TGFBR2, NOTCH3, FOXO3, IGF1R, CBLL1, ANXA2, HSPA8, HDAC6, MREG, SMCR8

Column: Table1.xlsx-PCD_signatures-Unnamed_10
Genes (489): HTRA2, ZBP1, PLK1, AFP, SF1, RPS12, ANXA1, TP53I3, DNAJA2, RPL15, BMI1, MPP1, H1-5, S100A10, CLEC7A, RPS27, KIAA1191, BAX, BCLAF1, TRIM28, LGALS3, HSPA1B, TNFSF12, CD274, RPL10A, RPL4, PRSS1, SOAT1, EIF4B, LTBP1, HSPD1, SMN2, PAK1, DDX17, PPP1R3G, EGR1, BRAF, NRIP1, ARHGEF2, CASP2, PARP1, APC, CALU, FLII, RPL35, C5, IKBKB, CAD, TPM3, CDK9, UGDH, TRPM7, RPS13, RELA, PSMC4, KLF6, CEP170, CCT8, RPS23, UBR2, RPS14, CHL1, AIM2, MYL6, HNRNPU, RCN1, SRC, IDH1, OPTN, HGF, TNFSF10, CPSF6, VDAC2, PRPS1, KRT14, ULK1, NGFR, MKRN1, PDCD6IP, LARP1, JAK1, RIPK3, CERK, EPAS1, RPL7, SQSTM1, MYO6, AFG3L2, LAMP2, HNRNPM, TNFRSF25, RPL5, HNRNPA1, KRT19, HSPA8, ACVR1B, MPRIP, HOOK1, HMOX1, ATAD3A, FLOT2, TRPC6, IRAK1, NQO1, TNFRSF10A, TRAF3, KRT7, SLC25A5, IKBKE, SKP2, CUL4A, MYH14, IQSEC1, TSC2, CASP1, PKP2, TPM2, DDX3X, CHMP1A, TCP1, SHARPIN, UBC, MAPK1, KHDRBS1, BRD4, BCL2, AGO2, RPS16, XRN2, SLC16A1, BIRC3, IL1A, CASP10, FASN, TP53, DSTYK, CXCL5, HMGB1, MVP, CTSS, BCL2L1, TUBA4A, SVIL, SLC25A6, S100A6, SGK1, SP1, SNRPE, RPS10, PPP1CB, C7, VIL1, OTULIN, PANX1, ADAMTSL4, AHR, SOX17, TNF, DDX5, PPM1B, PADI4, BBC3, TARDBP, CHMP4B, KL, PELI1, KLHDC10, RPL22, HSPA4, SMN1, CCT6A, PIKFYVE, EEF1A1, AP2S1, FUS, PABPN1, GSK3B, KRT18, OGT, PYCARD, DNAJA1, NFS1, PTPN6, PLEC, USP22, TET2, DIABLO, FMR1, PRKAA2, RPL11, ACHE, TICAM1, IVNS1ABP, VIM, FPR1, RIOK1, TAB3, CYP3A4, CBL, TNNT2, TRIM24, EIF4EBP1, NPM1, DAPK1, MERTK, MYO1C, KRT5, CASP8, EGFR, LRP1, NFKBIA, SLC30A9, TNFAIP3, EZH2, IKBKG, IL37, BAG2, MIB2, NOX4, RNGTT, FAS, RPL3, RARG, STING1, PINK1, RPL13, COXFA4, CALM2, GNLY, RPLP2, FNDC4, HNRNPH1, YWHAG, FKBP1A, GJA1, RPL9, AIFM2, RPS17, CDC7, RBMX, RIGI, SERTAD1, ASIC1, RPL26, GSK3A, AP2B1, C6, SIRT3, STAT3, CFLAR, MAPK3, DPEP1, PCBP1, MYO5A, PRKAA1, BID, PRPF8, AXL, PTGES3, CCNT1, DRD2, IFNG, CLINT1, XRCC1, BUB1B, TRAF2, HNRNPH3, ATF4, TNFRSF1A, RB1, PARK7, PRDX1, DNM1L, TAB1, MYH9, TUBA1C, SYNCRIP, KRT16, CASP6, TRAF5, IDH2, PRKN, TNIP1, TNIP2, TLR3, IFNB1, COPA, YWHAE, AIFM1, HNRNPF, FNDC5, TP63, PDLIM7, LEF1, BIRC2, RPS29, RALBP1, EIF2AK3, MLKL, CLTC, KIF11, XBP1, RPS26, NOD2, GSDMD, HSPA9, RPS6, NFAT5, RIPK2, PGLYRP1, MTOR, IL4, TNFRSF21, FLOT1, DYNLL1, MMP13, NSUN2, TUBB4A, AHSG, TLR4, CALM3, TCOF1, PFKL, PAWR, ESR2, MAP3K7, SPATA2, SLC39A7, CPSF3, SFPQ, KRT6A, AURKA, NAT2, CDC37, AGFG1, IGF2BP3, HPRT1, XRCC5, KRT1, TNFRSF1B, MAP1B, C9, TGFBR1, KRT2, MAPKAPK2, LITAF, S100A4, RPS3, GJB1, PCM1, FLNC, MYC, ATP2A1, IRF3, TNFRSF10B, PABPC1, VCP, FASLG, BDNF, SLC25A1, RPL13A, TBK1, BANF1, UBE2L3, MAPK14, IL24, TPM1, SIRT6, SLC25A37, CD74, HIF1A, ACTC1, SNCA, HSP90AA1, RPL27, NUP214, ZNF7, CNBP, UBE2D3, CDKN2A, RIPK1, RPS19, CAPZA1, MIF, ID1, BAP1, CHUK, TUFM, SFTPA1, MEFV, KRT86, TRADD, HSPA5, SLC25A13, SLC25A10, COPS2, RPS24, EIF2A, MAP1LC3A, KRT8, EMD, AURKC, FIP1L1, RBCK1, PNKD, TNFRSF8, BNIP3, PGAM5, CCT3, GPX4, MAPK8, KRT9, METTL3, SIRT5, GBE1, STUB1, IGF2BP1, COPB2, MRPS12, CYLD, C20orf204, ACTB, NFKB1, GSN, GOSR1, PDIA4, ELAVL1, UCHL1, XIAP, LRRFIP2, RPL12, UHRF1, TUBA1B, PSMA3, SIRT2, PKM, BECN1, PITPNA, ATG5, CCT5, PYGM, HSPA1A, CCL2, STK38, HNRNPL, HNRNPA2B1, G6PD, CTSL, SSBP1, FADD, CTSB, TAB2, CALM1, IPMK, CTSH, TUBB6, CXCL1, TUBB4B, XRCC6, CADM1, CTSD, HSP90AB1, TANK, EEF2, AVEN, TYRO3, LGALS1, FAP, RPS20, KRT10, CD40LG, FLT3, DIRAS3, NUCLEOLIN, UVRAG, TRAF6, TIMM50, TNIP3, PTEN, RPL23A, RNF31, SRSF1, RPL7A, NLRP3, RANBP2, IDO1, ITPK1, NFE2L2, TXN

Column: Table1.xlsx-PCD_signatures-Unnamed_11
Genes (73): PAFAH1B1, TYMS, KRT5, CYCS, CASP3, BCL2L1, SP1, RIPK1, USF3, AIFM1, HTRA2, HIF1A, TNFRSF10B, DIABLO, ATG4B, HMGB1, PDLIM1, ANXA5, ABL1, TP53, MYO10, AURKA, CAPN1, PGR, RPAIN, BNIP3, VIM, ATG3, FASLG, MYC, ENO1, CASP2, TKT, CASP9, GSS, IAPP, MBL2, FOXP3, XBP1, PRKAA1, PARP1, FGF14, TNFRSF6B, HSPA5, TNFSF10, CASP8, KRT20, NFKB1, FAS, PLA2G7, NLRP3, CAT, LETM1, PEPD, AKT1, NRIP1, BECN1, MAP1LC3A, TNFSF15, TNFRSF12A, CASP1, TNFSF12, GAPDH, TNFRSF10A, ENDOG, SLC2A1, IL2RA, GP6, TNFRSF1A, BAX, RAC1, IFNG, BCL2

Column: Table1.xlsx-PCD_signatures-Unnamed_12
Genes (458): MBL2, NPPA, TNFRSF14, CXCL10, DSPP, TRAF3, CTSK, PTGS1, CYCS, CSF2, TNFSF13, CRP, TNFSF15, CHUK, IBSP, OPTN, CALCA, PLA2G4A, TREX1, IL12B, IFNB1, TRPS1, STAC3, IFNG, ELANE, ENG, MEFV, OGA, TNFRSF11B, TNFSF4, FADD, CD40, BMP2, DNM1L, TNFRSF19, APOB, COL1A2, PIK3C2A, C1QTNF3, ADAM10, TERT, LBP, POLG, SMPD1, EDA2R, MAP3K5, IL1R1, MAPK3, UMOD, CFLAR, BMP7, LITAF, TIPE2, TIMP3, MAPK1, FCGR3A, EGR1, TYMS, NOS2, MMP12, IL6ST, PLOD1, JAK2, TNFSF12, IL12A, TRAF1, TNFRSF25, IL6R, HGF, CD36, TNFRSF6B, C1QTNF6, OTULIN, TNFSF10, ALOX5, RELA, CASP8, TRAF5, IL18R1, IRAK1, FAS, FOS, ESR1, MMP13, INS, HBB, SOD2, EGF, HLA-DRB1, FBN1, MYLK, NOD2, MPO, NTRK1, MMP14, CDH23, FASLG, REN, PRF1, SELP, ANGPT1, C1QTNF2, IKBKB, LTBR, CD27, ERAP1, CASP9, PTGS2, ELP1, CDKN3, TNFRSF11A, TGFB1, TIPE3, C1QTNF7, CCR6, ALB, VDR, CDKN2A, CCL5, TNFRSF10C, LTB, CASP7, CTLA4, TNFRSF18, BAX, TRAP1, KRT18, TLR4, TICAM1, C1QTNF5, NFKBIA, TNFRSF10D, ADAM17, MTHFR, MT-ND6, C1QTNF9B, SELE, SMAD4, HMOX1, TRADD, STING1, NOP10, EXT1, SPP1, CCL11, IL4I1, APOA1, ADA2, CASP2, IL1B, ACAN, SP1, PTH, CYLD, TRAF4, ZFP36, AKT1, RIGI, LCN2, TGFB3, FLNA, HP, MT-CO1, CBS, HLA-DQB1, TGFBR2, BAG4, POMC, MAPK8, F5, BIRC5, PARP1, SELL, APOE, SH2D1A, IFNA2, RETN, NPM1, GHRL, CCL4, CASP3, IGF1, IL1RN, IFNA1, EDA, ADAR, ADAMTSL2, C1QTNF1, NDE1, TNFAIP1, CCL3, TNFSF9, SLC2A10, GAPDH, THBS1, BID, CAT, TNFAIP3, ROBO4, VCAM1, AFP, HSPA1A, EGFR, IRS1, LTA, CD4, HLA-A, XIAP, PRKG1, VWF, PSTPIP1, TIPE1, FN1, CD14, CREBBP, APOL1, CASP10, TNFRSF9, WNT5A, SMAD6, PTX3, SERPINA1, IL23R, IRF1, TNFRSF8, STEAP4, APOH, PIK3CG, F3, F2, SMAD2, FABP1, PRKN, COL1A1, MAPKAPK2, PECAM1, BRAF, MFAP5, RIPK3, BGLAP, TNF, SLC2A1, POLG2, IL18, TNFSF8, KITLG, SLC22A12, COL3A1, MET, CCL2, TNFSF12-TNFSF13, IL17A, VEGFA, TNFSF13B, BMP6, EP300, IL3, COMP, MAP3K14, HMGB1, MMP9, SAMHD1, IL11, PTPRC, BCL2, IL7, NFKB1, LEP, CCR1, RYR1, NAGLU, STAT1, JAG1, TRAF2, IL2RB, BGN, THBD, IL13, TLR9, ACP5, TIMP1, MT-ATP6, TNFRSF17, DKC1, B2M, CREB1, BIRC3, MAP3K1, EDN1, MIF, COL2A1, CXCR3, GPT, HIF1A, SOD1, TYK2, FBN2, TLR3, RIPK1, INSR, USB1, IL2, THSD4, MMP1, ACE, PROC, ELN, DVL3, CD40LG, IL33, TONSL, CTC1, MAPK14, UBC, PROS1, STAT3, SGCA, WRAP53, IKBKG, IL15, C1QTNF8, COL5A1, NUP62, IL1A, GNPTAB, TP53, IL1RAPL2, IRF3, CASP1, MYH11, ICAM1, HEY2, MMP3, NEK9, TRAF6, CASP5, TNFRSF21, NFE2L2, IL2RA, BCL2L1, PIK3CA, ITGB3, CASP4, NOS3, CPT2, IFNGR1, RTEL1, TNFAIP2, TGFB2, ADIPOQ, TNFRSF1B, CXCL8, TNFRSF10A, TNFRSF13C, RELT, NHP2, MMP8, LPL, RB1, ANXA5, CTNNB1, TNFAIP6, IL4, TNFSF18, NR3C1, SLC25A19, SIL1, MECOM, FOXE3, IL6, TGFA, PRL, IL32, PTPN11, TNFRSF10B, TGFBR1, TNFRSF12A, TINF2, IL5, PARN, MMP2, CSF1, CST3, HLA-C, TRPV4, MATN3, AGER, MB, SERPINE1, SCARB2, ACE2, TNFRSF13B, STAT4, TNFSF11, RANBP2, LIF, MAT2A, EPO, IKZF1, TANK, HSP90AA1, IGFBP3, TNFAIP8, CSF3, GZMB, GSDME, C1QTNF4, EDAR, PSMD2, BPI, ACTA2, JUN, MYC, FGF2, MYD88, C4A, FLNC, KRAS, TNFRSF4, ADAMTS2, TLR2, BIRC2, LOX, F10, CD8A, HAVCR1, BAK1, CCL20, IL10, TNFRSF1A, NLRP3, MED12, PPARA, MLKL, NGFR, HLA-B, GATA4, FCGR2A, TNFSF14, GBA1, ARSB, MAP3K7, C1QTNF9, NOTCH1, SMAD3, CD70, ACTA1, ITGAM, ITGB2, SERPINC1, OLR1, SLC17A5, FGFR1, SRFBP1, RUNX2, COL5A2, SRC, PPARG

Column: Table1.xlsx-PCD_signatures-Unnamed_13
Genes (23): GPX4, ESR1, AIFM1, RIPK1, NAMPT, RNF146, FEN1, SQSTM1, MAPK8, DCAF10, TOMM20, DIABLO, CAST, CUL4A, OTUD1, PARP1, ESR2, RAB33A, ADPRS, DDB1, PTEN, MCL1, AIMP2

Column: Table1.xlsx-PCD_signatures-Unnamed_14
Genes (337): DRD2, H4C3, POLA1, BNIP3, H3C1, H2AC4, VTN, H2BC9, H4C2, HSP90AA1, DDX3X, PYDC2, CGAS, PPARG, IL1B, SEC22B, H4C1, TRIM21, GSDME, ELAVL1, RNF103-CHMP3, MALT1, PTGS2, BIRC2, VDR, METTL14, IRF2, H2BC11, PYCARD, MPEG1, IL27, CSNK1A1, TLR2, PRDM1, H4C13, POLA2, H2AC7, H3C6, USP47, SMIM1, TLR9, BHLHE40, H2AC20, CRTAC1, H3C12, H2AC8, LRPPRC, CLEC5A, HUWE1, NLRP6, STXBP3, H2AC14, STING1, H4C14, DUOX1, H3C14, CEBPB, YWHAE, ABL1, TRAF6, H2AX, ANO6, ANXA1, OSM, MKI67, IRAK3, NFS1, TREM2, BTK, RAB5A, CASP4, FOXP3, H4C9, CHMP4A, H2BC10, GSK3B, AIM2, H3C7, CPTP, USP8, AKT1, PKM, TLR3, BRCC3, H3C8, H4C12, STK4, H3-3A, APAF1, PRIM1, ORMDL3, TLR8, BIRC3, SETD7, H3C15, NINJ1, PRKN, GSDMB, SCAF11, BSG, TUBB6, GSTO1, UBE2D3, TNF, H3C11, FNDC5, ADORA3, BHLHE41, TREM1, GBP5, IL32, CAPN1, JUN, SIGLEC14, DNMT3A, MYD88, MAPK14, CTSV, ERP44, ALK, H2BC1, EED, ADORA2A, EEF2K, IL18BP, NR1H2, BAX, H2AC6, DPP8, TRIM31, UTS2, GSDMC, APOE, MELK, H4C15, MAP3K7, GZMB, H2AZ1, IL36G, H4C4, P2RX7, FPR2, DPEP1, SLC16A4, ZBP1, H4C6, FGF21, CEP55, CD14, DNMT3B, MRE11, TP63, VIM, LYST, H2BC12, NEK7, H2BC3, MMP1, IL13, NLRX1, KIF23, TP53, GSDMA, PAK2, IKBKE, H4C11, CHMP2B, CHMP4C, TFAP2A, ZDHHC1, CAMP, NOS1, NLRP13, CASP1, NCR1, IFIH1, POP1, PTEN, APOL1, H3C4, UCP1, ANXA2, SIRT1, ADORA2B, RBBP4, NLRP3, H3C3, NAIP, CTSG, IRGM, SEZ6L2, TNFSF13B, H3C13, PANX1, MDM2, ICAM1, E2F4, NDUFA13, RIPK1, GPER1, EGFR, METTL3, MLKL, YWHAZ, IKZF1, AGER, SNIP1, H2BC6, NFE2L2, RBBP7, ASIC1, APIP, GZMA, H2AB1, TCEA3, FMR1, H4C5, CASP8, SESN2, BCL2, ZNF532, H2AZ2, HTRA1, PECAM1, H2BC13, H3-3B, H2BC14, NOS2, NLRP9, H3C2, VPS4B, BAK1, FADD, NLRC4, USF2, EPHA2, H2BC8, CHMP1A, H2AC19, MST1, EZH2, CASP3, CHMP3, DNMT1, HDAC6, TXNIP, PARP1, BST2, CHI3L1, BECN1, PRF1, H3C10, PDCD6IP, MUC20, CARD8, IRF3, ADORA1, CASP5, ATG7, STAT3, IL1RN, GSDMD, TRPM2, GLMN, ATG3, IL36B, IL1A, DHX9, H2AC18, H2BC26, NFKB1, SDHB, FNDC4, HSP90AB1, PIF1, ATF6, SLC30A7, SQSTM1, PTPN11, SUGT1, SUZ12, SERPINB1, PKN2, RIPK3, NEDD4, USP24, PRIM2, H2BC7, CD274, TFAM, H2BC21, BRD4, H2BC4, PGF, HMGB1, TSLP, GJA1, CHMP6, H2BC15, GBP1, FOXO3, H2BC5, IRF1, LOC102724334, CASP6, ELANE, PCSK9, CDK9, NLRP7, CHMP7, UBE2D2, NLRP1, IL18, CHMP4B, CHMP2A, TRIM24, VCAM1, H4C8, ACE2, STXBP2, CDC37, H2BC17, LY96, TET2, IL13RA2, CXCL8, H2AJ, PRMT5, CHRFAM7A, VPS28, MEFV, CYCS, CASP9, UBR2, IFI16, DPP9, PRTN3

Column: Table2.docx-0-Marker_genes
Genes (19): GZMK, GZMB, ANXA1, CD68, CXCL13, PECAM1, ACTA2, CD79A, RUNX3, CD3D, NKG7, EPCAM, SLC4A10, TIGIT, CCL5, CCR7, GNLY, CTLA4, IL7R

Column: Table2.docx-0-Marker_genes_1
Genes (17): GZMH, GZMA, CD163, PDGFRB, KRT18, HAVCR2, LEF1, CTLA4, PDCD1, CDH5, CD3E, KLRB1, KLRG1, FOXP3, LTB, CXCR4, MS4A1

Column: Table2.docx-0-Marker_genes_2
Genes (19): CCL5, BATF, LAYN, PRF1, CTSW, FCN3, CCR7, CD69, IL7R, AFP, COL1A1, CD44, LAG3, CD14, CCR6, TCF7, NCR3, GZMK, GZMA
